Paper: PMC10703699
Gene lists read by software from the paper's tables and supplementary files (Rummagene). Names were converted to human gene symbols, whatever the organism studied; row order is not kept.

Column: 41588_2023_1554_MOESM3_ESM.xlsx-T2A_Gene_List-Gene_Name
Caption: been implicated in CD8+ T cell differentiation and function such as EOMES35, BATF13 and JUN1**2**  Supplementary Table 1. CD2, B2M, IL2RA CRISPR tiling screening data. Supplementary Table 2. TF CRISPRi/a library and flow-based screening data. Supplementary Table 3. TF CRISPRi/a scRNA-seq data. Supplementary Table 4. BATF3 OE RNA-seq data. Supplementary Table 5. gRNAs, oligos and antibodies. Supplementary Table 6. CRISPR TFome KO screening data. Supplementary Table 7. ZNF217 and GATA3 KO RNA-seq data
Genes (121): AHCTF1, ATF1, ATF6, BACH1, BACH2, BATF, BATF3, BCL6, BHLHE40, BHLHE41, BMI1, CDX2, CLOCK, CREB1, CREM, CTCF, DNMT1, DNMT3A, DNMT3B, EGR2, EOMES, ESRRA, FLI1, FOS, FOSB, FOXD2, FOXE1, FOXJ2, FOXJ3, FOXK2, FOXN2, FOXO1, FOXO3, FOXP1, GABPA, GATA1, GATA2, GATA3, GATA4, GATA5, GATA6, HIC1, HMBOX1, IRF1, IRF2, JDP2, JUN, JUNB, JUND, KLF12, KLF2, KLF4, KLF5, KLF6, KLF9, LEF1, MAFG, MEF2A, MEF2C, MEF2D, MYB, MYBL2, MYOD1, MYOG, NFAT5, NFATC1, NFATC2, NFATC3, NFE2L1, NFE2L2, NFIC, NFKB2, NR1D1, NR1D2, NR4A1, NR4A2, PAX7, PBX1, PBX2, PBX3, POU2F1, POU2F2, POU6F1, PRDM1, RBPJ, RELA, RELB, RFX5, RORA, RREB1, RUNX1, RUNX2, RUNX3, SMARCC1, SOX4, STAT1, STAT2, STAT4, STAT5A, STAT5B, STAT6, TAL1, TBP, TBR1, TBX21, TCF12, TCF3, TCF4, TCF7, TCF7L1, TCF7L2, TET1, TET2, THRA, TOX, TOX2, WT1, ZFP1, ZNF12, ZNF143, ZNF76

Column: 41588_2023_1554_MOESM3_ESM.xlsx-T2E_Gene-level_CRISPRi_screen-gene; 41588_2023_1554_MOESM3_ESM.xlsx-T2F_Gene-level_CRISPRa_screen-gene
Genes (120): AHCTF1, ATF1, ATF6, BACH1, BACH2, BATF, BATF3, BCL6, BHLHE40, BHLHE41, BMI1, CDX2, CLOCK, CREB1, CREM, CTCF, DNMT1, DNMT3A, DNMT3B, EGR2, EOMES, ESRRA, FLI1, FOS, FOSB, FOXD2, FOXE1, FOXJ2, FOXJ3, FOXK2, FOXN2, FOXO1, FOXO3, FOXP1, GABPA, GATA1, GATA2, GATA3, GATA4, GATA5, GATA6, HIC1, HMBOX1, IRF1, IRF2, JDP2, JUN, JUNB, JUND, KLF12, KLF2, KLF4, KLF5, KLF6, KLF9, LEF1, MAFG, MEF2A, MEF2C, MEF2D, MYB, MYBL2, MYOD1, MYOG, NFAT5, NFATC1, NFATC2, NFATC3, NFE2L1, NFE2L2, NFIC, NFKB2, NR1D1, NR1D2, NR4A1, NR4A2, PAX7, PBX1, PBX3, POU2F1, POU2F2, POU6F1, PRDM1, RBPJ, RELA, RELB, RFX5, RORA, RREB1, RUNX1, RUNX2, RUNX3, SMARCC1, SOX4, STAT1, STAT2, STAT4, STAT5A, STAT5B, STAT6, TAL1, TBP, TBR1, TBX21, TCF12, TCF3, TCF4, TCF7, TCF7L1, TCF7L2, TET1, TET2, THRA, TOX, TOX2, WT1, ZFP1, ZNF12, ZNF143, ZNF76

Column: 41588_2023_1554_MOESM3_ESM.xlsx-T4B_BATF3_upreg_padj_0_01-Gene_Name
Genes (531): AARS1, ABCB9, ABHD10, ABLIM1, ACAT1, ACSF2, ACSS2, ACTA2, ACTMAP, ADCY1, ADGRD1, ADM, ADM2, ADTRP, AFAP1, AFF2, AFMID, AGRN, AHCY, AIF1, AIM2, AK2, AK4, AKR7A2, ALDH18A1, ALDH5A1, ALDH6A1, ALDOA, ALDOC, ALKBH5, ALPK1, AMOTL1, AP3S1, APEX1, APOD, APP, ARG2, ARHGAP18, ARHGAP32, ARL3, ARLN, ARMCX1, ARMCX2, ARMH1, ARSG, ASCC1, ASCL2, ATL1, ATP9A, AUH, BATF3, BCAT1, BEND5, BEX3, BICC1, BLVRB, BNIP3L, BRCA1, BSPRY, BTLA, C17orf58, C1orf198, CAMK1, CBS, CCDC106, CCNB1IP1, CCNJL, CCR4, CCT8, CD109, CD200, CD86, CDC14B, CDC45, CDC6, CDCA7L, CDK2AP1, CDK4, CELSR3, CENPH, CENPU, CENPV, CEP41, CEP57, CERCAM, CFAP57, CHAF1B, CHD7, CHEK1, CLIC5, COL6A3, COPG2, CORO1C, CORO2A, CPA5, CPNE2, CPOX, CREG1, CRISPLD1, CRTAP, CTH, CXXC5, CYBRD1, CYP1B1, DACT1, DARS1, DDIT4, DDX11, DENND6B, DERL3, DHCR7, DHRS4L2, DHX32, DMC1, DNAJC18, DNM1, DPCD, DPYSL4, DST, DTL, DUSP3, DUT, DYNC2LI1, EBPL, EDARADD, EED, EEF1B2, EGLN3, EHBP1L1, EIF2A, EIF2S3, EIF3E, ELL2, ENO1, ENO2, EPAS1, EPOP, ETHE1, EVI5, EXO1, FABP5, FAM162A, FAM216A, FAM241A, FAM43A, FBXO41, FIGNL1, FKBP4, FOXB1, FSCN1, FSD1, FST, G0S2, GAMT, GAPDH, GBE1, GCA, GCSAM, GEMIN4, GGA2, GINS2, GLB1, GLUL, GMPS, GNAI1, GNL1, GPD2, GPI, GPR18, GPSM1, GPT2, HADH, HADHB, HDAC3, HDGFL3, HDHD5, HELLS, HIC1, HILPDA, HK2, HLA-DMA, HLA-DOA, HLA-DPA1, HLA-DPB1, HLA-DQB1, HLA-DRA, HMGA1, HMGN5, HPCAL1, HPS4, HRH2, HROB, HSD17B12, HSD17B8, HSF4, HSPB1, HSPD1, HSPG2, ID3, IDH1, IDH2, IGFBP2, IGFBP4, IL12RB2, IL13, ILDR2, IMPA2, IMPDH2, ING2, INPP4B, INSIG1, INSIG2, IPO5, IRAG2, IRF8, IRS1, ISYNA1, ITGAE, ITGB3BP, JAM3, KCNC3, KCNC4, KCNH3, KCNK5, KCNMB4, KCNQ5, KCTD12, KIAA1671, KIF1B, KIF3A, KISS1R, KLHL23, KLK1, L2HGDH, LAMB3, LDHA, LIG1, LMCD1, LMTK3, LONP1, LPCAT2, LRBA, LRP1, LRRCC1, LTA4H, LY86, LY9, MAGED1, MARCKSL1, MCM2, MCM3, MCM4, MCM5, MCM6, MCM7, MEAK7, MEST, MGST2, MIB1, MIMS2, MIS18A, MISP3, MIX23, MMP2, MND1, MNMIP1, MOV10, MPHOSPH6, MRPL17, MRPL37, MSH2, MSH6, MSMO1, MT3, MTHFD1, MTHFD1L, MTHFD2, MTX2, MXI1, MYH10, MYH6, MYL9, MYO18B, MYOF, N4BP3, NAB1, NAB2, NAP1L1, NCKIPSD, NDN, NDNF, NEIL3, NEURL1, NFATC4, NFIL3, NKD2, NLE1, NLGN2, NME7, NOL3, NPM1, NPM3, NRN1, NRSN2, NT5DC1, NT5DC2, NT5M, NUDT8, NUP37, NUP58, NXPH4, OBSCN, OLA1, ORC1, OSBP2, OTOF, P4HA1, P4HA2, PAAF1, PAICS, PALLD, PAQR7, PAWR, PCDH8, PCK2, PCLAF, PCSK4, PDLIM1, PEG10, PFKFB3, PFKFB4, PFKM, PFKP, PGAM1, PGK1, PGM1, PHF13, PHGDH, PHKA1, PHLPP1, PIK3AP1, PIK3R6, PIP5K1B, PKM, PLAC8, PLAG1, PLCXD1, PLOD1, PLTP, PM20D2, PMPCB, PNPLA4, POLA1, POLD1, POLD3, POLR2H, PON2, PPA1, PPAT, PPIF, PPM1N, PPME1, PPP1R13L, PPP1R1C, PRDX3, PRELID2, PRELID3B, PRIM1, PRKDC, PRKRA, PROC, PSIP1, PTCH1, PYCR1, RAB13, RAB27A, RAB33A, RACK1, RADX, RAN, RBPJ, RBPMS, REEP2, RFC3, RGCC, RGL4, RIMKLA, RMI2, RNF122, RNF144A, RNF208, ROBO3, RPL12, RPL22, RPL22L1, RPL26, RPL29, RPL3, RPL7, RPL8, RPLP0, RPS15A, RPS18, RPS2, RPS3, RPS4X, RPS5, RPS8, RRAGD, RRAS2, RRP1B, RTN2, RUNX1, SARDH, SAV1, SCARB1, SCD, SCML4, SCOC, SEH1L, SELENON, SEPTIN8, SERPINB1, SERPINB6, SFXN1, SFXN2, SH2B2, SHC4, SHMT2, SHROOM1, SIAH2, SLBP, SLC16A10, SLC16A14, SLC16A2, SLC16A3, SLC1A5, SLC22A17, SLC24A1, SLC25A1, SLC25A23, SLC25A36, SLC27A2, SLC29A1, SLC29A4, SLC2A3, SLC39A14, SLC7A1, SLC7A11, SLC7A3, SLC9A7, SLC9A9, SMARCA2, SMCO4, SMIM10, SMIM24, SMIM30, SMIM43, SMOX, SNCA, SNTA1, SNX5, SOX12, SP140, SPAG4, SPEF2, SQOR, SREBF1, SRI, ST13, ST8SIA6, STAG3, STAMBPL1, STC2, STK39, STRBP, SVIP, SYNGR3, TANC2, TCEA2, TCEAL9, TCF4, TERT, TGFBR3L, TJP2, TK1, TLCD3A, TMEM107, TMEM121, TMEM143, TMEM45A, TMEM97, TNFRSF8, TNS4, TOP1MT, TOX2, TP63, TPI1, TRAT1, TRERF1, TRIM9, TRIP6, TSKU, TSPAN2, TSPAN5, TSPYL2, TTC3, TTYH3, TUBB4A, UBE2E1, UBE2E3, UBE2J1, UNG, UQCRC2, VDAC1, VEGFA, VEGFB, VLDLR, WDHD1, WDR41, WDR54, WDR76, XKRX, YWHAQ, ZBTB7C, ZC3HAV1L, ZDBF2, ZFAND1, ZNF215, ZNF219, ZNF395

Column: 41588_2023_1554_MOESM3_ESM.xlsx-T4C_BATF3_downreg_padj_0_01-Gene_Name
Genes (565): ABCA7, ABCC1, ABCC10, ABCC5, ABHD13, ABTB2, ACP2, ACSL5, ACVR1, ADA2, ADAM8, ADCY7, ADPRH, ADRB2, AGTRAP, AHNAK, AICDA, AK8, ANKRD29, ANTXR2, ANXA2, ANXA3, ANXA4, AP1G2, APBA3, APLP2, APOBEC3G, APOBEC3H, APOBR, APOL1, APOL3, APOL6, ARAP3, ARFGAP3, ARHGAP25, ARHGAP30, ARHGAP31, ARHGAP45, ARHGEF12, ARHGEF3, ARID5A, ARL6IP5, ARRB1, ARRB2, ARRDC2, ATF7IP, ATG16L1, ATP1B1, ATP6AP1, ATP6V0A1, ATP6V0D1, ATP8B2, B3GALT2, B3GNT8, B4GALT1, BACC1, BAK1, BAX, BCL2L15, BCL9L, BCLAF1, BIN2, BIRC3, BMAL1, BRD10, BRPF3, BTG1, BTG2, BTN3A3, C11orf21, C16orf54, C3AR1, C5AR2, C9orf78, CA6, CALHM2, CALM1, CAMK1D, CAPG, CAPN2, CARD11, CARD6, CASS4, CASZ1, CC2D1B, CCDC107, CCDC186, CCDC88C, CCDC97, CCL1, CCL4, CCL4L2, CCL5, CCR2, CCR5, CCR9, CD2, CD244, CD247, CD52, CD55, CD69, CD7, CD70, CD79B, CD82, CD83, CD96, CDC42EP3, CDC42SE1, CDC42SE2, CDCP1, CDK2AP2, CDKN2A, CDR2, CEACAM1, CERK, CERS4, CFP, CHMP6, CHMP7, CHPF2, CHST11, CHST12, CHURC1, CISH, CLCN7, CLIC3, CNPPD1, CNPY4, CNR2, COL6A1, COL6A2, CREBRF, CRIM1, CRIP1, CRTC3, CSF1, CSF2RB, CSGALNACT2, CSTB, CTC1, CTSB, CTSC, CTSD, CXCR3, CXCR4, CXCR6, CYB561D1, CYLD, CYSLTR1, CYTH1, DDX5, DNAJB1, DOK2, DPYD, DSCAML1, E2F3, EEIG2, EGFL6, EHD1, EMC10, ENPP3, ERBB3, ERN1, ETS1, FAM110C, FAM13B, FAM219A, FAM78A, FBXO6, FBXW5, FCER1G, FCGBP, FCMR, FGD3, FILIP1L, FLCN, FNDC3B, FOSL2, FOXO1, FOXP1, FOXP3, FSD1L, FURIN, FXYD2, GAB1, GALNT10, GAS2L1, GAS6, GBA1, GBP2, GBP4, GBP5, GFPT2, GGT1, GIMAP1, GIMAP5, GIMAP6, GIMAP7, GIMAP8, GIPC1, GLCE, GLIPR2, GNLY, GOLGA7B, GPA33, GPD1L, GPKOW, GPR157, GPR171, GPS1, GRAMD4, GRK6, GYG1, H1-2, H2AC25, H2AC6, H2BC12, HAPLN3, HAVCR1, HAVCR2, HEG1, HELZ2, HLA-B, HLA-C, HLA-F, HMOX1, HMOX2, HNF1B, HOMER2, HPGD, HS1BP3, HS3ST3B1, HSPA5, HYOU1, ID2, IKBKE, IKZF4, IL10RA, IL16, IL17RA, IL23A, IL24, IL27RA, IL2RB, IL2RG, IL4R, ILRUN, INPP5K, IRAK2, IRF1, IRF7, ISG15, ISG20, ITGA3, ITGAM, ITGB1, ITK, ITM2B, ITM2C, JAML, KAT2B, KBTBD2, KLF13, KLF3, KLF6, KLRB1, KLRC1, KRT79, LAG3, LAIR2, LAMP1, LAPTM5, LCOR, LDLRAP1, LFNG, LGALS3, LGALS9, LILRB3, LIMD2, LLGL2, LPCAT1, LRCH4, LRIG1, LRP10, LRP5, LRRN3, LSS, LTB, LY6E, LYZ, MAD1L1, MAF, MAL, MAP3K8, MAP7D1, MARCHF8, MARF1, MCL1, MCUB, MFNG, MGAT4A, MGLL, MICALL1, MIGA2, MLEC, MMP25, MRFAP1L1, MSL3, MSN, MTERF4, MTMR11, MTSS1, MVB12B, MVP, MXD4, MYD88, MYL6, MYO1E, MYO1F, NAPA, NATD1, NBPF15, NBPF9, NCF4, NCOR2, NCR3, NECAP2, NELL2, NEU1, NFKBIZ, NIBAN2, NKG7, NLRC3, NLRP6, NR1D2, NRP2, NSG1, NT5E, NUCB1, OAS2, OPTN, ORAI2, ORMDL3, OSM, OSTM1, P2RX4, P2RY10, P2RY8, PAG1, PARP12, PASK, PBXIP1, PCMTD2, PCSK6, PCSK7, PDE3B, PDE4B, PDE4DIP, PDE6G, PDE9A, PDGFRB, PDP1, PFKFB2, PGAP6, PHLDA1, PI4KA, PIGQ, PIK3CD, PIK3IP1, PIM1, PIM2, PLEC, PLEK, PLEKHG3, PLEKHM1, PLEKHO1, PLXNA1, PLXNA4, POGLUT2, POLG, POU2F2, PPIB, PPM1F, PPP1R15A, PPP1R15B, PPP4R1, PRDM2, PREX1, PRF1, PRKCA, PRMT2IP, PSAP, PSEN2, PSME4, PTAR1, PTGER2, PTGER4, PTGIR, PTPN14, PTPN18, PTPN4, PTPRJ, PXN, PYHIN1, R3HDM4, RAB29, RAMP1, RARA, RARG, RASGEF1A, RASGRF2, RASGRP2, RASSF5, RCAN3, REG4, RENBP, RESF1, RETREG1, RETREG3, RFLNB, RGS1, RGS14, RHBDF2, RIN3, RIPOR2, RNF145, RNF157, RNF166, RORA, RRBP1, S100A4, S1PR4, SAMD3, SAMD9L, SAMHD1, SASH1, SASH3, SEC14L6, SELPLG, SERINC5, SERPINF1, SGK1, SH2B3, SH3BGRL3, SH3BP2, SKI, SLA2, SLC12A7, SLC16A7, SLC25A20, SLC27A4, SLC35D2, SLC35F6, SLC35H1, SLC38A7, SLC43A2, SLC4A4, SLC6A6, SLC7A6, SLCO3A1, SLFN5, SMAD7, SMIM3, SMPD1, SMPD3, SOCS2, SOCS3, SOS1, SPN, SPOCK2, SPRY1, SPSB2, SPTY2D1, SRSF5, ST6GAL1, ST6GALNAC6, ST8SIA1, STARD10, STK10, STK17B, STK38, STMN3, SUN2, SUSD1, SUSD4, SYNE2, SYNJ2, TAB2, TADA2B, TAF7, TAPBP, TASL, TBC1D14, TDRD7, TECPR1, TESPA1, TGFBR1, TGFBR3, TIGIT, TIMD4, TIMP1, TIPE2, TJP3, TK2, TLE5, TLR5, TLR6, TM9SF2, TMBIM1, TMC6, TMEM158, TMEM167A, TMEM184B, TMEM204, TMEM242, TMEM50A, TMEM63A, TMSB4X, TNF, TNFAIP3, TNFRSF14, TNFRSF1B, TNFRSF25, TNFRSF4, TNFSF12, TP53INP1, TPRG1L, TRAF3, TRAFD1, TRAK2, TRAPPC10, TRIM22, TRPV2, TSPAN14, TSPAN17, TSPAN32, TSSC4, TXK, UBE2F, UBQLN2, UGCG, UNC119, UPP1, VAMP2, VSIR, WASHC2C, WDR45, WDR81, WHAMM, WHRN, WWP1, XAF1, YOD1, ZBP1, ZBTB24, ZDHHC14, ZDHHC3, ZMPSTE24, ZNF394, ZNF541, ZNF75D, ZNF831, ZNFX1

Column: 41588_2023_1554_MOESM3_ESM.xlsx-T4F_DEGs_R_vs_NR_to_CAR_T-gene_symbol
Genes (141): ADAM19, AHI1, AIF1, ALDOA, APOL6, ARF6, ARHGDIB, ATF3, BATF, BHLHE40, BIRC3, BTF3, C12orf75, CACYBP, CCL3, CCL3L1, CCL4, CCL4L2, CCL5, CCND3, CD2, CD27, CD38, CDC42, CHCHD2, CKS1B, CNN2, COTL1, COX5A, COX6A1, COXFA4, CSF2, CST7, CTSD, CTSW, DAD1, DHFR, DPP7, DRC9, DUSP1, DUSP5, DUT, EFHD2, EHBP1L1, EIF1AY, EIF3E, EIF5A, EOMES, F2R, FASLG, FKBP11, FKBP1A, FLNA, FOS, FURIN, GBP2, GNLY, GRAMD1B, GSTM1, GYPC, GZMB, GZMH, GZMM, H2AZ1, H4C3, HAVCR2, HFE, HMGN2, HNRNPA1, HSPA5, HSPD1, HUWE1, IDH2, IFITM1, IFITM2, IFNG, IL2RB, IL2RG, INSIG1, JUN, JUND, KLF6, KLRD1, KRAS, LAG3, LAIR2, LCK, LMNB1, LSM4, LTA, MAF, METRNL, MPC2, MT2A, NASP, NFKBIA, NKG7, NPM1, NRP2, NUCB2, PDGFA, PHGDH, PHLDA1, PMAIP1, PNP, PNPLA6, PPP1R15A, PRDX3, PRF1, PSMA6, RDH10, RHOA, RIN3, RNF213, RPL7, RPL9, RRM2, SDC4, SELL, SERPINB1, SKP1, SLC25A3, SLC25A5, SLC4A7, SLC75A1, SRGN, STMN1, SUPT4H1, TAGLN2, TBX21, TNFRSF18, TNFRSF9, TOB1, TPRG1, TSC22D3, TUBA1A, TUBA1B, TUBA4A, TUBB, TUBB4B, ZFP36

Column: 41588_2023_1554_MOESM3_ESM.xlsx-T5C_Antibodies-Antibody_Target
Genes (24): B2M, CCR7, CD2, CD28, CD4, CD8A, CTLA4, CXCR3, EGFR, ENTPD1, GATA3, HAVCR2, HNF1A, ID2, ID3, IL2RA, IL7R, IRF4, LAG3, NCAM1, PTPRC, SELL, TIGIT, TNF

Column: 41588_2023_1554_MOESM3_ESM.xlsx-T6C_mageckTFkoscreen_wo_BATF3-gene; 41588_2023_1554_MOESM3_ESM.xlsx-T6D_mageckTFkoscreen_with_BATF3-gene
Genes (1608): ADNP, ADNP2, AEBP1, AEBP2, AHCTF1, AHDC1, AHR, AHRR, AIRE, AKAP8, AKAP8L, AKNA, ALX1, ALX3, ALX4, ANHX, ANKZF1, AR, ARGFX, ARHGAP35, ARID2, ARID3A, ARID3B, ARID3C, ARID5A, ARID5B, ARNT, ARNT2, ARX, ASCL1, ASCL2, ASCL3, ASCL4, ASCL5, ASH1L, ATF1, ATF2, ATF3, ATF4, ATF5, ATF6, ATF6B, ATF7, ATMIN, ATOH1, ATOH7, ATOH8, BACH1, BACH2, BARHL1, BARHL2, BARX1, BARX2, BATF, BATF2, BATF3, BAZ2A, BAZ2B, BBX, BCL11A, BCL11B, BCL6, BCL6B, BHLHA15, BHLHA9, BHLHE22, BHLHE23, BHLHE40, BHLHE41, BMAL1, BMAL2, BNC1, BNC2, BPTF, BRF2, BSX, CAMTA1, CAMTA2, CARF, CASZ1, CBLL2, CBX2, CC2D1A, CCDC169-SOHLH2, CCDC17, CDC5L, CDX1, CDX2, CDX4, CEBPA, CEBPB, CEBPD, CEBPE, CEBPG, CEBPZ, CENPA, CENPB, CENPT, CGGBP1, CHAMP1, CHCHD3, CIC, CLOCK, CPEB1, CPXCR1, CREB1, CREB3, CREB3L1, CREB3L2, CREB3L3, CREB3L4, CREB5, CREBL2, CREBZF, CREM, CRX, CSRNP1, CSRNP2, CSRNP3, CTCF, CTCFL, CUX1, CUX2, CXXC1, CXXC4, CXXC5, DACH1, DACH2, DBP, DBX1, DBX2, DDIT3, DEAF1, DLX1, DLX2, DLX3, DLX4, DLX5, DLX6, DMBX1, DMRT1, DMRT2, DMRT3, DMRTA1, DMRTA2, DMRTB1, DMRTC2, DMTF1, DNMT1, DNTTIP1, DOT1L, DPF1, DPF3, DPRX, DR1, DRAP1, DRGX, DUX4, DUXA, DZIP1, E2F1, E2F2, E2F3, E2F4, E2F5, E2F6, E2F7, E2F8, E4F1, EBF1, EBF2, EBF3, EBF4, EEA1, EGR1, EGR2, EGR3, EGR4, EHF, ELF1, ELF2, ELF3, ELF4, ELF5, ELK1, ELK3, ELK4, EMX1, EMX2, EN1, EN2, EOMES, EPAS1, ERF, ERG, ESR1, ESR2, ESRRA, ESRRB, ESRRG, ESX1, ETS1, ETS2, ETV1, ETV2, ETV3, ETV3L, ETV4, ETV5, ETV6, ETV7, EVX1, EVX2, FAM170A, FBXL19, FERD3L, FEV, FEZF1, FEZF2, FIGLA, FIZ1, FLI1, FLYWCH1, FOS, FOSB, FOSL1, FOSL2, FOXA1, FOXA2, FOXA3, FOXB1, FOXB2, FOXC1, FOXC2, FOXD1, FOXD2, FOXD3, FOXD4, FOXD4L1, FOXD4L3, FOXD4L4, FOXD4L5, FOXD4L6, FOXE1, FOXE3, FOXF1, FOXF2, FOXG1, FOXH1, FOXI1, FOXI2, FOXI3, FOXJ1, FOXJ2, FOXJ3, FOXK1, FOXK2, FOXL1, FOXL2, FOXM1, FOXN1, FOXN2, FOXN3, FOXN4, FOXO1, FOXO3, FOXO4, FOXO6, FOXP1, FOXP2, FOXP3, FOXP4, FOXQ1, FOXR1, FOXR2, FOXS1, GABPA, GATA1, GATA2, GATA3, GATA4, GATA5, GATA6, GATAD2A, GATAD2B, GBX1, GBX2, GCM1, GCM2, GFI1, GFI1B, GLI1, GLI2, GLI3, GLI4, GLIS1, GLIS2, GLIS3, GLMP, GLYR1, GMEB1, GMEB2, GPBP1, GPBP1L1, GRHL1, GRHL2, GRHL3, GSC, GSC2, GSX1, GSX2, GTF2B, GTF2I, GTF2IRD1, GTF2IRD2, GTF2IRD2B, GTF3A, GZF1, HAND1, HAND2, HBP1, HDX, HELT, HES1, HES2, HES3, HES4, HES5, HES6, HES7, HESX1, HEY1, HEY2, HEYL, HHEX, HIC1, HIC2, HIF1A, HIF3A, HINFP, HIVEP1, HIVEP2, HIVEP3, HLF, HLX, HMBOX1, HMG20A, HMG20B, HMGA1, HMGA2, HMGN3, HMX1, HMX2, HMX3, HNF1A, HNF1B, HNF4A, HNF4G, HOMEZ, HOXA1, HOXA10, HOXA11, HOXA13, HOXA2, HOXA3, HOXA4, HOXA5, HOXA6, HOXA7, HOXA9, HOXB1, HOXB13, HOXB2, HOXB3, HOXB4, HOXB5, HOXB6, HOXB7, HOXB8, HOXB9, HOXC10, HOXC11, HOXC12, HOXC13, HOXC4, HOXC5, HOXC6, HOXC8, HOXC9, HOXD1, HOXD10, HOXD11, HOXD12, HOXD13, HOXD3, HOXD4, HOXD8, HOXD9, HSF1, HSF2, HSF4, HSF5, HSFX1, HSFX2, HSFY1, HSFY2, IKZF1, IKZF2, IKZF3, IKZF4, IKZF5, IL7R, INSM1, INSM2, IRF1, IRF2, IRF3, IRF4, IRF5, IRF6, IRF7, IRF8, IRF9, IRX1, IRX2, IRX3, IRX4, IRX5, IRX6, ISL1, ISL2, ISX, JAZF1, JDP2, JRK, JRKL, JUN, JUNB, JUND, KAT7, KCMF1, KCNIP3, KDM2A, KDM2B, KDM5B, KIN, KLF1, KLF10, KLF11, KLF12, KLF13, KLF14, KLF15, KLF16, KLF17, KLF2, KLF3, KLF4, KLF5, KLF6, KLF7, KLF8, KLF9, KMT2A, KMT2B, L3MBTL1, L3MBTL3, L3MBTL4, LBX1, LBX2, LCOR, LCORL, LEF1, LEUTX, LHX1, LHX2, LHX3, LHX4, LHX5, LHX6, LHX8, LHX9, LIN28A, LIN28B, LIN54, LMX1A, LMX1B, LTF, LYL1, MAF, MAFA, MAFB, MAFF, MAFG, MAFK, MAX, MAZ, MBD1, MBD2, MBD3, MBD4, MBD6, MBNL2, MECOM, MECP2, MEF2A, MEF2B, MEF2C, MEF2D, MEIS1, MEIS2, MEIS3, MEOX1, MEOX2, MESP1, MESP2, MGA, MITF, MIXL1, MKX, MLX, MLXIP, MLXIPL, MNT, MNX1, MSANTD1, MSANTD3, MSANTD4, MSC, MSGN1, MSX1, MSX2, MTERF1, MTERF2, MTERF3, MTERF4, MTF1, MTF2, MXD1, MXD3, MXD4, MXI1, MYB, MYBL1, MYBL2, MYC, MYCL, MYCN, MYF5, MYF6, MYNN, MYOD1, MYOG, MYPOP, MYRF, MYSM1, MYT1, MYT1L, MZF1, NACC2, NAIF1, NANOG, NANOGNB, NCOA1, NCOA2, NCOA3, NEUROD1, NEUROD2, NEUROD4, NEUROD6, NEUROG1, NEUROG2, NEUROG3, NFAT5, NFATC1, NFATC2, NFATC3, NFATC4, NFE2, NFE2L1, NFE2L2, NFE2L3, NFIA, NFIB, NFIC, NFIL3, NFIX, NFKB1, NFKB2, NFX1, NFXL1, NFYA, NFYB, NFYC, NHLH1, NHLH2, NKRF, NKX1-1, NKX1-2, NKX2-1, NKX2-2, NKX2-3, NKX2-4, NKX2-5, NKX2-6, NKX2-8, NKX3-1, NKX3-2, NKX6-1, NKX6-2, NKX6-3, NME2, NOBOX, NOTO, NPAS1, NPAS2, NPAS3, NPAS4, NR0B1, NR1D1, NR1D2, NR1H2, NR1H3, NR1H4, NR1I2, NR1I3, NR2C1, NR2C2, NR2E1, NR2E3, NR2F1, NR2F2, NR2F6, NR3C1, NR3C2, NR4A1, NR4A2, NR4A3, NR5A1, NR5A2, NR6A1, NRF1, NRL, OLIG1, OLIG2, OLIG3, ONECUT1, ONECUT2, ONECUT3, OSR1, OSR2, OTP, OTX1, OTX2, OVOL1, OVOL2, OVOL3, PA2G4, PATZ1, PAX1, PAX2, PAX3, PAX4, PAX5, PAX6, PAX7, PAX8, PAX9, PBX1, PBX2, PBX3, PBX4, PCGF2, PCGF6, PDX1, PEG3, PGR, PHF1, PHF20, PHF21A, PHOX2A, PHOX2B, PIN1, PITX1, PITX2, PITX3, PKNOX1, PKNOX2, PLAG1, PLAGL1, PLAGL2, PLSCR1, POGK, POU1F1, POU2AF1, POU2F1, POU2F2, POU2F3, POU3F1, POU3F2, POU3F4, POU4F1, POU4F2, POU4F3, POU5F1, POU5F1B, POU5F2, POU6F1, POU6F2, PPARA, PPARD, PPARG, PRDM1, PRDM10, PRDM12, PRDM13, PRDM14, PRDM15, PRDM16, PRDM2, PRDM4, PRDM5, PRDM6, PRDM8, PRDM9, PREB, PRMT3, PROP1, PROX1, PROX2, PRR12, PRRX1, PRRX2, PTF1A, PURA, PURB, PURG, RAG1, RARA, RARB, RARG, RAX, RAX2, RBAK, RBCK1, RBPJ, RBPJL, RBSN, REL, RELA, RELB, REPIN1, REST, REXO4, RFX1, RFX2, RFX3, RFX4, RFX5, RFX6, RFX7, RFX8, RHOXF1, RHOXF2, RHOXF2B, RLF, RORA, RORB, RORC, RREB1, RUNX1, RUNX2, RUNX3, RXRA, RXRB, RXRG, SAFB, SAFB2, SALL1, SALL2, SALL3, SALL4, SATB1, SATB2, SCAND3, SCMH1, SCML4, SCRT1, SCRT2, SCX, SEBOX, SETBP1, SETDB1, SETDB2, SGSM2, SHOX, SHOX2, SIM1, SIM2, SIX1, SIX2, SIX3, SIX4, SIX5, SIX6, SKI, SKIL, SKOR1, SKOR2, SLC2A4RG, SMAD1, SMAD3, SMAD4, SMAD5, SMAD9, SMYD3, SNAI1, SNAI2, SNAI3, SNAPC2, SNAPC4, SNAPC5, SOHLH1, SOHLH2, SON, SOX1, SOX10, SOX11, SOX12, SOX13, SOX14, SOX15, SOX17, SOX18, SOX2, SOX21, SOX3, SOX30, SOX4, SOX5, SOX6, SOX7, SOX8, SOX9, SP1, SP100, SP110, SP140, SP140L, SP2, SP3, SP4, SP5, SP6, SP7, SP8, SP9, SPDEF, SPEN, SPI1, SPIB, SPIC, SPZ1, SRCAP, SREBF1, SREBF2, SRF, SRY, ST18, STAT1, STAT2, STAT3, STAT4, STAT5A, STAT5B, STAT6, TAL1, TAL2, TBP, TBPL1, TBPL2, TBR1, TBX1, TBX10, TBX15, TBX18, TBX19, TBX2, TBX20, TBX21, TBX22, TBX3, TBX4, TBX5, TBX6, TBXT, TCF12, TCF15, TCF20, TCF21, TCF23, TCF24, TCF3, TCF4, TCF7, TCF7L1, TCF7L2, TCFL5, TEAD1, TEAD2, TEAD3, TEAD4, TEF, TERF1, TERF2, TET1, TET2, TET3, TFAP2A, TFAP2B, TFAP2C, TFAP2D, TFAP2E, TFAP4, TFCP2, TFCP2L1, TFDP1, TFDP2, TFDP3, TFE3, TFEB, TFEC, TGIF1, TGIF2, TGIF2LX, TGIF2LY, THAP1, THAP10, THAP11, THAP2, THAP3, THAP4, THAP5, THAP6, THAP7, THAP8, THAP9, THRA, THRB, THYN1, TIGD1, TIGD2, TIGD3, TIGD4, TIGD5, TIGD6, TIGD7, TLX1, TLX2, TLX3, TMF1, TOPORS, TP53, TP63, TP73, TPRX1, TRAFD1, TRERF1, TRPS1, TSC22D1, TSHZ1, TSHZ2, TSHZ3, TTF1, TWIST1, UBP1, UNCX, USF1, USF2, VAX1, VAX2, VDR, VENTX, VEZF1, VSX1, VSX2, WIZ, WT1, XBP1, XPA, YBX1, YBX2, YBX3, YY1, YY2, ZBED1, ZBED11, ZBED2, ZBED3, ZBED4, ZBED5, ZBED6, ZBTB1, ZBTB10, ZBTB11, ZBTB12, ZBTB14, ZBTB16, ZBTB17, ZBTB18, ZBTB2, ZBTB20, ZBTB21, ZBTB22, ZBTB24, ZBTB25, ZBTB26, ZBTB3, ZBTB32, ZBTB33, ZBTB34, ZBTB35, ZBTB37, ZBTB38, ZBTB39, ZBTB4, ZBTB40, ZBTB41, ZBTB43, ZBTB44, ZBTB45, ZBTB46, ZBTB47, ZBTB48, ZBTB49, ZBTB5, ZBTB6, ZBTB7A, ZBTB7B, ZBTB7C, ZBTB8A, ZBTB8B, ZBTB9, ZC3H8, ZEB1, ZEB2, ZFAT, ZFHX2, ZFHX3, ZFHX4, ZFP1, ZFP14, ZFP2, ZFP28, ZFP3, ZFP30, ZFP37, ZFP41, ZFP42, ZFP57, ZFP62, ZFP64, ZFP69, ZFP69B, ZFP82, ZFP91, ZFP92, ZFPM1, ZFPM2, ZFTA, ZFX, ZFY, ZGLP1, ZGPAT, ZHX1, ZHX2, ZHX3, ZIC1, ZIC2, ZIC3, ZIC4, ZIC5, ZIK1, ZIM2, ZIM3, ZKSCAN1, ZKSCAN2, ZKSCAN3, ZKSCAN4, ZKSCAN5, ZKSCAN7, ZKSCAN8, ZMAT1, ZMAT4, ZNF10, ZNF100, ZNF101, ZNF107, ZNF112, ZNF114, ZNF117, ZNF12, ZNF121, ZNF124, ZNF132, ZNF133, ZNF134, ZNF135, ZNF136, ZNF138, ZNF14, ZNF140, ZNF141, ZNF142, ZNF143, ZNF146, ZNF148, ZNF154, ZNF155, ZNF157, ZNF16, ZNF160, ZNF165, ZNF169, ZNF17, ZNF174, ZNF175, ZNF177, ZNF18, ZNF180, ZNF181, ZNF182, ZNF184, ZNF189, ZNF19, ZNF195, ZNF197, ZNF2, ZNF20, ZNF200, ZNF202, ZNF205, ZNF207, ZNF208, ZNF211, ZNF212, ZNF213, ZNF214, ZNF215, ZNF217, ZNF219, ZNF22, ZNF221, ZNF222, ZNF223, ZNF224, ZNF225, ZNF226, ZNF227, ZNF229, ZNF23, ZNF230, ZNF232, ZNF233, ZNF234, ZNF235, ZNF236, ZNF239, ZNF24, ZNF248, ZNF25, ZNF250, ZNF251, ZNF253, ZNF254, ZNF256, ZNF257, ZNF26, ZNF260, ZNF263, ZNF264, ZNF266, ZNF267, ZNF268, ZNF273, ZNF274, ZNF275, ZNF276, ZNF277, ZNF28, ZNF280A, ZNF280B, ZNF280C, ZNF280D, ZNF281, ZNF282, ZNF283, ZNF284, ZNF285, ZNF286A, ZNF287, ZNF292, ZNF296, ZNF3, ZNF30, ZNF300, ZNF302, ZNF304, ZNF311, ZNF316, ZNF317, ZNF318, ZNF319, ZNF32, ZNF320, ZNF322, ZNF324, ZNF324B, ZNF326, ZNF329, ZNF331, ZNF333, ZNF334, ZNF335, ZNF337, ZNF33A, ZNF34, ZNF341, ZNF343, ZNF345, ZNF346, ZNF347, ZNF35, ZNF350, ZNF354A, ZNF354B, ZNF354C, ZNF358, ZNF362, ZNF365, ZNF366, ZNF367, ZNF37A, ZNF382, ZNF383, ZNF384, ZNF385A, ZNF385B, ZNF385C, ZNF385D, ZNF391, ZNF394, ZNF395, ZNF396, ZNF397, ZNF398, ZNF404, ZNF407, ZNF408, ZNF41, ZNF410, ZNF414, ZNF415, ZNF416, ZNF417, ZNF418, ZNF419, ZNF420, ZNF423, ZNF425, ZNF426, ZNF428, ZNF429, ZNF43, ZNF430, ZNF431, ZNF432, ZNF433, ZNF436, ZNF438, ZNF439, ZNF44, ZNF440, ZNF441, ZNF442, ZNF443, ZNF444, ZNF445, ZNF446, ZNF449, ZNF45, ZNF451, ZNF454, ZNF460, ZNF461, ZNF462, ZNF467, ZNF468, ZNF469, ZNF470, ZNF471, ZNF473, ZNF474, ZNF479, ZNF48, ZNF480, ZNF483, ZNF484, ZNF485, ZNF486, ZNF488, ZNF490, ZNF491, ZNF492, ZNF493, ZNF496, ZNF497, ZNF500, ZNF501, ZNF502, ZNF503, ZNF506, ZNF507, ZNF510, ZNF511, ZNF512, ZNF512B, ZNF513, ZNF514, ZNF516, ZNF517, ZNF518A, ZNF518B, ZNF519, ZNF521, ZNF524, ZNF526, ZNF527, ZNF528, ZNF529, ZNF530, ZNF532, ZNF534, ZNF536, ZNF540, ZNF541, ZNF543, ZNF544, ZNF546, ZNF547, ZNF548, ZNF549, ZNF550, ZNF551, ZNF552, ZNF554, ZNF555, ZNF556, ZNF557, ZNF558, ZNF559, ZNF560, ZNF561, ZNF562, ZNF563, ZNF564, ZNF565, ZNF566, ZNF567, ZNF568, ZNF569, ZNF57, ZNF570, ZNF571, ZNF572, ZNF573, ZNF574, ZNF575, ZNF576, ZNF577, ZNF578, ZNF579, ZNF580, ZNF581, ZNF582, ZNF583, ZNF584, ZNF585A, ZNF585B, ZNF586, ZNF587, ZNF587B, ZNF589, ZNF592, ZNF594, ZNF595, ZNF596, ZNF597, ZNF598, ZNF599, ZNF600, ZNF605, ZNF606, ZNF607, ZNF608, ZNF609, ZNF610, ZNF611, ZNF613, ZNF614, ZNF615, ZNF616, ZNF618, ZNF619, ZNF620, ZNF621, ZNF623, ZNF624, ZNF625, ZNF626, ZNF627, ZNF628, ZNF629, ZNF630, ZNF639, ZNF641, ZNF644, ZNF646, ZNF648, ZNF649, ZNF652, ZNF653, ZNF654, ZNF655, ZNF658, ZNF660, ZNF662, ZNF664, ZNF665, ZNF667, ZNF668, ZNF669, ZNF670, ZNF671, ZNF672, ZNF674, ZNF675, ZNF676, ZNF677, ZNF678, ZNF679, ZNF680, ZNF681, ZNF682, ZNF683, ZNF684, ZNF687, ZNF688, ZNF689, ZNF69, ZNF691, ZNF692, ZNF695, ZNF696, ZNF697, ZNF699, ZNF7, ZNF70, ZNF700, ZNF701, ZNF703, ZNF704, ZNF705A, ZNF705B, ZNF705D, ZNF705G, ZNF706, ZNF707, ZNF708, ZNF709, ZNF71, ZNF710, ZNF711, ZNF713, ZNF714, ZNF716, ZNF717, ZNF718, ZNF721, ZNF726, ZNF727, ZNF728, ZNF729, ZNF730, ZNF732, ZNF735, ZNF736, ZNF737, ZNF74, ZNF740, ZNF746, ZNF747, ZNF749, ZNF750, ZNF75A, ZNF75D, ZNF76, ZNF761, ZNF763, ZNF764, ZNF765, ZNF766, ZNF768, ZNF77, ZNF770, ZNF771, ZNF772, ZNF773, ZNF774, ZNF775, ZNF776, ZNF777, ZNF778, ZNF780A, ZNF780B, ZNF782, ZNF783, ZNF784, ZNF785, ZNF786, ZNF787, ZNF789, ZNF79, ZNF790, ZNF791, ZNF792, ZNF793, ZNF799, ZNF8, ZNF80, ZNF800, ZNF804A, ZNF804B, ZNF805, ZNF808, ZNF81, ZNF813, ZNF814, ZNF816, ZNF821, ZNF823, ZNF827, ZNF829, ZNF83, ZNF830, ZNF831, ZNF835, ZNF836, ZNF837, ZNF84, ZNF841, ZNF843, ZNF844, ZNF845, ZNF846, ZNF85, ZNF850, ZNF852, ZNF853, ZNF860, ZNF865, ZNF875, ZNF878, ZNF879, ZNF880, ZNF883, ZNF891, ZNF90, ZNF91, ZNF92, ZNF93, ZNF98, ZNF99, ZSCAN1, ZSCAN10, ZSCAN12, ZSCAN16, ZSCAN18, ZSCAN2, ZSCAN20, ZSCAN21, ZSCAN22, ZSCAN23, ZSCAN25, ZSCAN26, ZSCAN29, ZSCAN30, ZSCAN31, ZSCAN32, ZSCAN4, ZSCAN5A, ZSCAN5B, ZSCAN9, ZUP1, ZXDA, ZXDB, ZXDC, ZZZ3
